Paper: PMC8867694
Source: Rummagene, which extracts columns of genes from supplementary tables. Genes are given as human symbols even where the study used another organism, and not in the table's order.

Column: fgene-12-753229.nxml--Gene
Caption: 25 (89.3%) cases, and only 3 (10.7%) cases were found to be autosomal dominant (**Table 2**)  Genes, variants, mutation types, and novelty status per EB classificationsPPCOL7A1p.?CS072154COL17A1LAMB3PLECTGM5DSTKRT14
Genes (7): COL17A1, KRT14, COL7A1, LAMB3, TGM5, PLEC, DST
